Paper: PMC8381040
Gene lists read by software from the paper's tables and supplementary files (Rummagene). Names were converted to human gene symbols, whatever the organism studied; row order is not kept.

Column: mmc2.xlsx-Sheet1-GeneName
Caption: Supplementary Data 2
Genes (12): AGT, ALB, ATF3, CSF1R, EGR1, FN1, FOS, IL1B, JUN, MMP2, MYC, SERPINE1

Column: mmc1.xlsx-Sheet1-Symbol
Caption: Supplementary Data 1
Genes (340): A1CF, ACE2, ACMSD, ADH1B, AEBP1, AFM, AGMAT, AGT, AGXT2, AK4, AKR1B10, AKR1C1, ALB, ALDH6A1, ALDH8A1, ALDOB, ALKAL2, ANK2, ANKRD33B, ANKS1B, AOC1, APLNR, APOC1, APOD, APOH, APOLD1, APOM, ARC, AREG, ARG1, ARG2, ARRDC2, ASS1, ATF3, ATOH8, AZGP1, BAG3, BBOX1, BHLHE40, BHMT, BHMT2, BKGD, BNC1, BTG2, C1QA, C1QB, C2CD4A, C3AR1, CALB1, CAVIN2, CCDC80, CCL4, CCL8, CCN1, CD14, CD36, CD44, CD69, CDKN1A, CDO1, CEBPB, CEBPD, CHODL, CLDN2, CLDN8, CLEC5A, CLRN3, CLTRN, CMBL, COL15A1, COL1A1, COL1A2, COL21A1, COL3A1, COL5A2, COL6A3, COLEC12, COXFA4L3, CPNE4, CRIP1, CRISPLD2, CRTAM, CRYM, CSF1R, CSRNP1, CTH, CTHRC1, CTXN3, CUBN, CX3CR1, CXCL10, CXCL11, CXCL2, CXCR2, CYBB, CYP27B1, CYP3A7, CYP4F2, CYP8B1, CYSLTR1, DAO, DDC, DDIT4, DEPDC7, DEPP1, DIO1, DMGDH, DNAJB1, DPEP1, DPYS, DUSP1, DUSP2, DUSP6, ECM1, EGR1, EGR3, EMP3, ENPP6, ERAP2, ERP27, ERRFI1, ESM1, ESRRG, FABP1, FAM151A, FBP1, FCGR3B, FGB, FMO1, FN1, FNDC1, FOS, FOSB, FOSL1, FOSL2, FOXQ1, FPR3, FREM2, FXYD5, G6PC1, GADD45B, GADD45G, GATA3, GATM, GBA3, GDF15, GIPC2, GJA4, GLYAT, GLYATL1, GPAT3, GPR65, GSTA1, GSTA3, GUCY1A1, HAO2, HBB, HBEGF, HCLS1, HGD, HHEX, HLA-DQA1, HLX, HPD, HRG, HSPA1B, HSPA6, HTR2B, ID4, IDO1, IER2, IFI30, IGFBP1, IGSF6, IL10RA, IL1B, IL33, IMPA2, IP6K3, ITPRIP, JCHAIN, JUN, JUNB, KCNJ15, KCNK5, KHK, KLF4, KLF6, KLF9, LPAR6, LRP2, LRRC19, LUM, LYL1, LYZ, MAFF, MAOA, MARCKS, MECOM, MGAM, MGST1, MIOX, MMP2, MN1, MOXD1, MPEG1, MRLN, MRO, MS4A7, MT1F, MT1G, MT1M, MT1X, MYC, MYRIP, NAPSA, NAT8, NDC80, NETO2, NFIL3, NFKBIZ, NOX4, NR1H4, NR4A1, NR4A2, NR4A3, NRARP, OLFML3, OMD, PAH, PBLD, PCDH18, PCK1, PDE10A, PDE4B, PDK4, PER1, PHACTR3, PHLDA1, PIPOX, PLA2G4A, PLA2G7, PLD6, PLEK, PLG, PMAIP1, POSTN, PPARGC1A, PPP1R10, PPP1R15A, PRAG1, PSAT1, PTGS1, RASD1, RASL11B, RBP4, RBP5, RDH10, RGS1, RIDA, RNF186, RNF212B, RRM2, RTN1, RUNDC3B, S100A12, S100A2, S100A8, SDC1, SELE, SERPINA1, SERPINE1, SFRP2, SH3GL2, SHMT1, SLC10A2, SLC13A1, SLC13A3, SLC16A9, SLC17A1, SLC17A3, SLC19A2, SLC22A11, SLC22A6, SLC22A8, SLC23A1, SLC23A3, SLC25A18, SLC27A2, SLC2A2, SLC3A1, SLC47A1, SLC47A2, SLC4A4, SLC5A12, SLC7A9, SLCO4C1, SMIM24, SMIM3, SNAI2, SOCS3, SOWAHC, SOX17, SOX18, SOX9, SPRY2, SRPX2, SUCNR1, SULT1C2, SYNPO2, SYT11, TAC1, TCIM, TGFBI, THBS2, TINAG, TIPARP, TMED6, TMEM131L, TMEM200A, TMEM213, TMEM252, TMT1B, TNFAIP3, TOP2A, TOX3, TSC22D3, TWIST1, TYROBP, UBD, UCHL1, UCP2, UGT2A3, VNN1, VSIG4, WDR72, XPNPEP2, ZFP36, ZNF189, ZNF331
